Paper: PMC10127417
Source: Rummagene, which extracts columns of genes from supplementary tables. Genes are given as human symbols even where the study used another organism, and not in the table's order.

Column: 12935_2023_Article_2925.nxml--Target
Caption: [29, 30]. MiRNAs have also been implicated in the tumor progression and chemo resistance [3**1**]  Role of miRNAs in autophagy-mediated cisplatin responsePI3K/Akt/mTOR pathwayVEGFAMTMR3TAK1PPP2R2AGSK3βHER3TGF-αPRKCIAKT1Beclin-1AKAP1/RAB12ROCK1ROCK2BCL2PARP-1/Bcl-2Beclin1LC3II/ LC3-Icaspase-3/ Bcl-2/ ATG5/ beclin1/ LC3BMTDHp62CHOPYES1FOXP1/ATG14ATG7/ Foxp3ATG14MSH6VDRATG2BATG2AATG3ATG4BATG4DRAB5A/ STMN1/ ATG4DATG5ATG5/ Beclin1/ EMTATG7TRIM65ATG13ATG16L1RAB27A/LAMP3WEE1MYO10SIRT1
Genes (28): AKT1, ATG13, ATG14, ATG16L1, ATG2A, ATG2B, ATG3, ATG4B, ATG4D, ATG5, ATG7, BCL2, DDIT3, ERBB3, MSH6, MTDH, MTMR3, MYO10, PPP2R2A, PRKCI, ROCK1, ROCK2, SIRT1, TRIM65, VDR, VEGFA, WEE1, YES1
